Paper: PMC13578154
Source: Rummagene, which extracts columns of genes from supplementary tables. Genes are given as human symbols even where the study used another organism, and not in the table's order.

Column: 262_2026_4455_MOESM2_ESM.docx-2-Target_gene_1
Genes (8): ACTB, CD274, CXCL10, EIF2B2, IFNB1, IRF3, STING1, TBK1
